Paper: PMC6908606
Source: Rummagene, which extracts columns of genes from supplementary tables. Genes are given as human symbols even where the study used another organism, and not in the table's order.

Column: 41392_2019_98_MOESM1_ESM.docx-2-Gene
Caption: properties in LUAD cancer cells, we established TGIF2-silenced stable H1299 and A549 cells (Fig. **S1a**)  Supplementary information
Genes (5): NANOG POU5F1 SOX2 TGIF1 TGIF2
